Gene lists read by software from the paper's tables and supplementary files (Rummagene). Names were converted to human gene symbols, whatever the organism studied; row order is not kept.

Genes (9): ZNF224, MRPL40, LRRC56, KRTAP19-8, ZNF559-ZNF177, PCDHB8, ZNF211, ZNF567, BSG
Column: pone.0173723.s006.xlsx-I_K562_UNC0638_K562_control-Unnamed_54
Caption: **S5 Table**  dLOCKs.This file contains ten tables labeled A–J.(XLSX)  Click here for additional data file

Genes (11): KRTAP10-5, ZNF225, DVL1, DGCR6L, ZNF816, OR7E24, ZNF439, LMNTD2, ZSCAN4, PCDHB3, FGF22
Column: pone.0173723.s006.xlsx-I_K562_UNC0638_K562_control-Unnamed_57
Caption: **S5 Table**  dLOCKs.This file contains ten tables labeled A–J.(XLSX)  Click here for additional data file

Genes (12): ZNF71, ZNF226, TXNRD2, TTLL10, KRTAP10-4, DRD4, ZNF461, KRTAP20-3, MISP, ZNF763, OR7G3, PCDHB2
Column: pone.0173723.s006.xlsx-I_K562_UNC0638_K562_control-Unnamed_60
Caption: **S5 Table**  dLOCKs.This file contains ten tables labeled A–J.(XLSX)  Click here for additional data file

Genes (9): ZSCAN1, CLDN5, ZNF44, PCDHB1, ZNF561, KRTAP15-1, KRTAP10-3, ZNF227, C1orf159
Column: pone.0173723.s006.xlsx-I_K562_UNC0638_K562_control-Unnamed_63
Caption: **S5 Table**  dLOCKs.This file contains ten tables labeled A–J.(XLSX)  Click here for additional data file

Genes (9): ZNF814, RTN4R, PCDHB7, OR7D4, ZNF229, ZNF69, KRTAP13-4, KRTAP10-2, TNFRSF4
Column: pone.0173723.s006.xlsx-I_K562_UNC0638_K562_control-Unnamed_66
Caption: **S5 Table**  dLOCKs.This file contains ten tables labeled A–J.(XLSX)  Click here for additional data file

Genes (7): KRTAP10-1, PCDHB6, VWA1, ZNF823, KRTAP13-1, ZNF600, ZNF235
Column: pone.0173723.s006.xlsx-I_K562_UNC0638_K562_control-Unnamed_69
Caption: **S5 Table**  dLOCKs.This file contains ten tables labeled A–J.(XLSX)  Click here for additional data file

Genes (7): SLC35E2B, KRTAP13-3, PCDHB4, GSC2, ZNF584, ZNF440, ZNF155
Column: pone.0173723.s006.xlsx-I_K562_UNC0638_K562_control-Unnamed_75
Caption: **S5 Table**  dLOCKs.This file contains ten tables labeled A–J.(XLSX)  Click here for additional data file

Genes (7): ZNF404, PCDHAC2, ZNF441, KRTAP25-1, INTS11, ARVCF, ZNF17
Column: pone.0173723.s006.xlsx-I_K562_UNC0638_K562_control-Unnamed_78
Caption: **S5 Table**  dLOCKs.This file contains ten tables labeled A–J.(XLSX)  Click here for additional data file

Genes (7): KRTAP27-1, ZNF112, ZNF530, B3GALT6, SLC25A1, PCDHB12, ZNF442
Column: pone.0173723.s006.xlsx-I_K562_UNC0638_K562_control-Unnamed_81
Caption: **S5 Table**  dLOCKs.This file contains ten tables labeled A–J.(XLSX)  Click here for additional data file

Genes (6): KRTAP20-2, CCNL2, ZNF160, PCDHB11, UBE2M, ZNF443
Column: pone.0173723.s006.xlsx-I_K562_UNC0638_K562_control-Unnamed_84
Caption: **S5 Table**  dLOCKs.This file contains ten tables labeled A–J.(XLSX)  Click here for additional data file

Genes (6): PCDHAC1, COMT, ZNF563, MZF1, ATAD3C, KRTAP26-1
Column: pone.0173723.s006.xlsx-I_K562_UNC0638_K562_control-Unnamed_87
Caption: **S5 Table**  dLOCKs.This file contains ten tables labeled A–J.(XLSX)  Click here for additional data file

Genes (5): ZNF844, KRTAP21-3, PCDHB15, CLTCL1, ATAD3A
Column: pone.0173723.s006.xlsx-I_K562_UNC0638_K562_control-Unnamed_93
Caption: **S5 Table**  dLOCKs.This file contains ten tables labeled A–J.(XLSX)  Click here for additional data file

Genes (6): KRTAP21-2, VN1R2, ZNF749, PCDHB14, CPTP, ZNF791
Column: pone.0173723.s006.xlsx-I_K562_UNC0638_K562_control-Unnamed_96
Caption: **S5 Table**  dLOCKs.This file contains ten tables labeled A–J.(XLSX)  Click here for additional data file

Genes (6): ZIK1, TMEM240, PCDHB16, KRTAP20-4, HIRA, ZNF564
Column: pone.0173723.s006.xlsx-I_K562_UNC0638_K562_control-Unnamed_99
Caption: **S5 Table**  dLOCKs.This file contains ten tables labeled A–J.(XLSX)  Click here for additional data file

Genes (5): TAF7, ZNF264, CDK11A, ZNF347, KRTAP24-1
Column: pone.0173723.s006.xlsx-I_K562_UNC0638_K562_control-Unnamed_102
Caption: **S5 Table**  dLOCKs.This file contains ten tables labeled A–J.(XLSX)  Click here for additional data file

Genes (5): KRTAP11-1, VN1R1, RANBP1, ZNF799, DIAPH1
Column: pone.0173723.s006.xlsx-I_K562_UNC0638_K562_control-Unnamed_105
Caption: **S5 Table**  dLOCKs.This file contains ten tables labeled A–J.(XLSX)  Click here for additional data file

Genes (6): ZNF136, ACAP3, KRTAP22-1, VN1R4, ZNF552, PCDHB10
Column: pone.0173723.s006.xlsx-I_K562_UNC0638_K562_control-Unnamed_108
Caption: **S5 Table**  dLOCKs.This file contains ten tables labeled A–J.(XLSX)  Click here for additional data file

Genes (5): ZNF551, ZNF765, PCDHGA8, WDR83OS, KRTAP22-2
Column: pone.0173723.s006.xlsx-I_K562_UNC0638_K562_control-Unnamed_111
Caption: **S5 Table**  dLOCKs.This file contains ten tables labeled A–J.(XLSX)  Click here for additional data file

Genes (5): PCDHGC4, AURKC, MXRA8, ZNF415, ESS2
Column: pone.0173723.s006.xlsx-I_K562_UNC0638_K562_control-Unnamed_117
Caption: **S5 Table**  dLOCKs.This file contains ten tables labeled A–J.(XLSX)  Click here for additional data file

Genes (5): TRMT2A, ZNF665, ANKRD65, ZBTB45, PCDHGA12
Column: pone.0173723.s006.xlsx-I_K562_UNC0638_K562_control-Unnamed_126
Caption: **S5 Table**  dLOCKs.This file contains ten tables labeled A–J.(XLSX)  Click here for additional data file

Genes (800): DPYS, ZDHHC14, OMA1, RELL1, IL31RA, SCG5, COL22A1, LYPD6, RSU1, PMFBP1, C10orf90, MATN1, CLUL1, XKR6, GBP2, HS3ST2, ANK2, ATOH7, KCNS2, KDR, RFX4, LHCGR, OSBPL1A, EFCAB10, KCNK9, RBFOX1, TNFRSF21, TGFA, TSPAN5, TAB2, ELMO1, AMPH, CENPF, DLGAP1, DNAH9, PRKCE, TGFBI, MAGED2, STK39, VAV3, ADRA1A, SCN8A, SMIM21, MAP2K6, DTX4, SH2D4A, AFAP1L1, PRR18, UNC93B1, CREB5, TBC1D8, CD83, ASB18, FRAS1, NRP1, ANKRD66, TMEM215, ARHGEF28, APBB1IP, PRICKLE1, EGFR, SEM1, TENM2, TAC1, BACH2, MTX3, GRIN2A, KRT39, ADTRP, C9orf153, LONRF2, SH3RF1, TMCC3, NEK1, SFTPD, DNAH6, SLFN12L, GDF2, LYZL1, STAB2, ETS2, OR9Q1, OR6M1, BSDC1, FAM131B, STX11, PIEZO2, OTOP1, TOPAZ1, PITPNC1, NDRG1, C16orf78, DNAH11, STK32B, TRIL, KIT, PGCKA1, FAM169A, SVIL, MTCL1, CHST1, SFSWAP, FOXQ1, DLG2, CRACD, DDX10, CPA2, SLCO3A1, MARCO, MAP4K4, DIPK1C, CHN1, OVGP1, WDR48, TAMM41, C2CD4B, WWOX, SLC35D3, TTLL2, KRTAP9-8, PSD3, ANKRD18A, ARID1B, TMEM125, PRDM6, MYOM2, TTC8, TSPAN2, PLXNA2, PAG1, ALDH8A1, BNC1, PKHD1, NT5E, AGT, PALLD, OR52K2, NTPCR, CNR1, CMTM8, ALDH5A1, CDON, ANKRD6, TPO, DPY19L1, APOB, TBC1D9, PPARG, PHOX2B, HFE, DYRK1A, FAXC, ZMAT4, CPM, SPIC, AIG1, GNL1, ECRG4, SLC22A16, LIMCH1, MBD5, CEACAM21, CYP2F1, ATP10A, TMEM178B, IGF1R, SLC17A1, THSD4, TRIM42, MPHOSPH6, OPRK1, TSHZ2, CIMIP1, FAM107B, FAM209B, HTR5A, ITGA11, VSTM4, LDLRAD4, MYT1L, CYP26B1, DARS1, IGFBP3, KAZN, RAPGEF4, CALCA, HYDIN, MTUS1, PDE10A, GJA4, ZEB1, SIRPG, CLXN, NPY4R, PAMR1, TJP1, RCVRN, MB21D2, SPAG17, ITGA9, LRMDA, FSAF1, SORL1, PSMC1, LRRC38, WDR27, ABCA1, MCC, ACVR1, FRMD5, SDC2, FOXN3, CLVS1, RGL1, ZNF277, FMNL2, TENM3, FBXO41, OR14J1, AK5, SMIM23, CADM1, AMOTL1, ZNF619, DLGAP2, MAF, EBF2, ETNPPL, ITIH2, NRG2, CREB3L2, UST, ANO2, OSBPL10, VARS2, C10orf67, PPP2R2B, LRRC49, ATP8A2, SORCS3, CCKAR, XYLT1, TIAM2, MFAP3L, SMOC2, HS3ST4, C8orf89, SALL4, SLC35G3, ADAMTSL3, RNF220, NCALD, LYZL4, TNFSF8, ANLN, JAM2, H2BW1, ENPEP, E2F7, QDPR, KANK4, BMP6, AGGF1, OR7C2, GMDS, MRGPRX1, FCGR2B, SYTL2, SLC35G4, TMEM70, ZHX2, RNF144B, SLC25A37, ODAD2, SDK2, HRG, LRP2, PRELP, ATP1B1, PARP12, ADGRF1, PRDM14, PREX2, TLR2, ZNF536, SH3RF3, HMX1, GALNT14, TNN, SCML4, TCIM, LRFN2, ZBTB2, CLMP, ADAMTS6, CCDC170, CMC2, PNMA2, CAMTA1, VTCN1, TMEM114, CACNB4, NEBL, DENND2B, CCL3, FAM81B, GSTA5, KRT38, DENND2C, CRIM1, OR10C1, MSRA, XCL2, GALNT18, ADCY8, PROM1, TMEM72, RORA, METTL2A, C5orf22, NEDD9, PTPRT, CPQ, FOXB2, RNASE3, KCNAB1, NCAM1, DDAH1, DLX5, FRMD4A, ROR1, F13A1, TGFB2, SUGCT, MSH2, FAM170A, SHROOM2, KANK1, GALNT2, CCL20, MMAA, AOPEP, IL36R, HFM1, PLA2R1, TMEM132D, SDK1, DYNLRB2, SERPINA12, REEP1, CD44, ATP6V0D2, DPY19L2, CLSTN2, OTP, DEPTOR, RP1, ARHGAP26, SHISA9, FIG4, DRC11, IL19, SLC24A4, HOPX, GARIN3, BEND4, DROSHA, GRIK3, TRIM55, MESD, KCNMB4, SLCO5A1, CHST10, RGS9, ZNF438, PKP2, MTMR7, LAMA3, PAPPA, MMP20, GRHL2, TG, STC1, FASTKD3, GPR45, TTC39C, FHOD3, CORIN, SIM2, PATJ, SORBS2, SMCO2, WFDC11, PKD1L1, TRAPPC9, DCUN1D4, SP140L, DLG5, FAT2, TTC32, TCL1A, PXYLP1, POFUT3, PHACTR1, PKD2, MRGPRX3, DNAH14, XKR4, ST18, JAKMIP1, PSG4, GRID1, SULT1C3, ALK, ME3, GSG1L, TMEM71, PXDC1, MAB21L3, LGALS13, FZD8, OPRM1, KISS1, SEMG1, UBE2V2, ADAM22, SYT9, SAMD3, KRTAP7-1, CACNA1C, CYP4V2, NEUROG3, DNAJC5B, PERP, ACTC1, PLEKHG1, DTNB, TRERF1, TMEM163, ARMH2, SFRP1, PROKR2, TUNAR, FGGY, KIF26B, PRKCA, UPP2, IRX3, CNTN2, FAM3B, ZNF831, A1CF, AUTS2, LARP4B, NUAK1, IL1RN, MS4A7, KIAA1549L, NTN1, ARNT2, ITPR2, SIM1, NOS1, SYN3, SOX2, AKR1C4, CALN1, HIVEP3, SYNE1, PLCL2, CIMIP6, PLEKHA7, GRIA1, NR1H4, GCC1, MATCAP2, PLCG2, HTR3A, BCL11A, FAM171A1, GYPC, DRD5, HS3ST5, IZUMO1R, CRTAM, SLC25A52, ZNF704, PKP4, SV2B, EXOC2, TBC1D30, DPPA2, EPB41L4A, AOAH, TMEM213, AIFM2, CELF2, RPS6KC1, TRIO, SLC1A3, FSIP1, CPLX2, SPON1, GPR137B, RARB, PDILT, GMPR, SLC4A8, RCAN1, NAV2, CAPN8, WWC3, SLC35F1, MYO1B, TENM4, EVA1A, TNS3, TMTC1, PABPC1L2A, TANK, CALD1, BCAS3, RFX8, MTHFS, HERC6, PDE7B, SLC22A10, USP43, ITLN2, LAMA1, PLA2G2C, ABCA4, TBX5, VEPH1, STX8, EDN1, NAPG, ENPP6, VNN2, DBX1, SLC2A7, DOCK5, PPP1R9A, WNT2, ECT2L, HK2, DAB1, LRIT3, PRR9, HLA-C, TRMT9B, RAB36, MYO5B, FHDC1, TBC1D1, NRCAM, CEP85L, PLXNC1, RANBP17, LRRN2, CDK14, DISP1, MTR, PALM2AKAP2, GPD1L, COP1, DUSP4, TXLNB, MYO3B, ASPH, POU6F2, SLC24A3, LHFPL3, ANKK1, ANTXR1, ANKFN1, CDO1, KLF13, PAPPA2, SH3TC2, TBX20, AKR1B1, MAML3, GCOM1, SOX5, JAZF1, PARD3, RNGTT, PLEKHG7, ZNF366, TMC5, HECA, FILIP1, CARTPT, CYB5R2, VAT1L, SHROOM3, NXF2B, KIAA1217, RGS6, TMEM176A, NR5A2, BARX2, CCN6, SLC47A1, PRSS1, LAMB3, ACOXL, DCLK2, ACAN, CX3CR1, ZNF783, SV2C, VWA3B, TECTA, AFF3, COBL, FMN1, CCNG2, LAMC2, BTBD9, ALPK1, TMEM150C, SPOCK1, RYR3, MINAR1, PRKCB, CCR1, CACNB2, SLC37A3, GLI3, PHACTR2, CFAP221, PPM1H, KLHL29, MED10, NRBF2, CACHD1, APBB2, BCAR3, USP13, SERPINE2, KCNE2, CCDC149, ENTREP2, ADA2, PLCH1, PLAAT1, ASIC2, BMP7, SMIM20, RIMKLA, GALNT15, RGR, HHAT, C8A, GRIK1, HTR6, CYP4X1, UGT1A10, CPA6, CNOT10, TRPM8, SAMD5, ADGRG6, C17orf67, CSNK2A3, PLGLB2, OPTN, SAXO1, CDC20B, SLC39A12, CARMIL1, FAM3D, IVL, ADAM19, PARVA, FRMPD1, BANF2, PDE8B, PBOV1, TRAF3IP3, BRI3, KIF6, TAT, STMP1, AXDND1, LDB2, OR4D9, PTPN3, SEL1L3, CD38, IMPACT, LPAR3, DDR2, RARRES2, PGM1, TPD52, ZNF532, SLC44A3, EHBP1, SH3D19, SCNN1G, CHCHD3, OR51D1, APELA, CYP4F12, DNM3, TCF7L1, FNDC9, AGBL3, CCDC60, ENPP4, SOBP, ZNF365, KDM8, KCNA10, ADCYAP1, CDCA7L, KIF16B, CCDC15, TMEM192, PTPN13, ACP6, ZFHX3, ZSWIM6, APPL2, SELL, GATB, B3GAT1, NPBWR1, KCNJ1, RBPMS, CSGALNACT1, DYNC1I1, ANKS1B, TRIM44, ARHGAP22, RASGRP3, NR3C2, CTAGE1, RPTN, ADRA1D, NSG2, GALNTL5, MYO1E, CABLES1, ADCY1, CTNNB1, OR10A3, TSPYL6, SOWAHB, MAST4, C1orf21, CD180, GNG4, ACTL7B, KCNK10, PDE4D, GRIP1, IL7R, EGR2, ETS1, KIF4B, VWA2, TBCEL, KCNK16, CXADR, HIPK1, SASH1, PRDM13, PDP1, CHN2, COG2, ARSF, DOCK3, PTGS1, PRXL2A, MYO5A, UBASH3A, SLC22A25, MYO3A, GASK1A, GABRG3, FBN1, SLC35B3, SOWAHC, NRP2, BOD1, FSTL4, ANAPC4, FAM81A, CDK20, PNLDC1, SLC9A9, NPVF, RAB37, ABTB3, OR56B4, LMNTD1
Column: pone.0173723.s006.xlsx-J_K562_control_K562_UNC0638-Gene
Caption: **S5 Table**  dLOCKs.This file contains ten tables labeled A–J.(XLSX)  Click here for additional data file

Genes (475): SEC63, AKR1B10, ERG, SPACA3, SULT1C2, PAPPA2, NSMCE3, GALNT18, MAS1, PPFIBP1, SPSB4, GCNT2, SHANK2, PON1, CECR2, FZD10, NKX2-6, KCNMB2, METAP1D, TIMP4, MS4A4A, MET, HLA-E, PAH, ZFHX3, AGK, THBS2, SLC6A1, CYP1B1, MCCC2, CYP4A11, HELB, RGS4, PRSS55, SLC14A2, RHOBTB1, HECW1, ZFP64, TRPC7, SMIM31, CHRNA1, PEX5L, KCNMA1, SMYD3, GJA5, PTPRT, LRGUK, SPEF2, TCL1B, DPP6, RPL27A, STAM2, MRPS6, GBP6, ACVR1C, RPH3A, ARID5B, RASAL2, ROR2, RAP1GDS1, SH2D4B, PPM1F, ZNF423, SDHAF3, IGFBP2, LDHAL6B, BACH1, SIX2, CACNG3, SERPINA3, NID1, ULK4, GPR6, ZNF620, KATNIP, DENND2D, IL36RN, NCK2, DCPH1, MCOLN2, MTHFD1L, USP31, NOS1AP, HUNK, DLX6, ATP13A5, RXRG, SPMAP2L, CELF2, AFAP1L2, SP140, AVEN, CAMK1D, GPR83, SMYD2, DCTN6, OR51E1, GPLD1, C1QTNF7, CIMIP6, DIP2C, PHACTR3, SLIT3, PRSS48, WWC1, CEMIP, RNF175, ACTR3C, PROM1, ZFAND3, TBXT, SPINT3, FMN1, NCALD, DNAH11, ADGRF5, ADH6, EYA2, CDYL, CLIC5, BIN1, SLC22A24, OR6Q1, NFASC, FOXC1, RASL11B, BCAS2, GNA14, GAS7, GAD2, UCN3, SHISA3, EXOC4, HEBP2, TCHH, SHROOM2, OTULINL, CCR6, GATA3, SOX4, MAP3K7CL, CYFIP2, RNASE2, DCTD, GRHL2, KCNAB1, NPHS2, OTUD7A, CNIH3, CCSER2, ADARB2, CADM1, SPMIP4, ADAMTSL1, RELL1, F2RL1, CLIC6, RGS8, TMEM233, MAP4K4, NPAS2, NTRK3, CCL14, IPCEF1, SLC17A3, FAM50B, SUSD4, NAT2, MKLN1, SOD3, CLVS1, C16orf82, ADAM12, ABLIM3, AMACR, ZBTB10, GLYATL1, RRAS2, ST7, ARNT2, SLC1A2, SMIM11, COL4A2, WDFY4, FAM180A, ANKRD29, PPIC, CCR4, IFRD1, ITIH5, DDO, LY96, STRA8, NMNAT2, DAW1, AHSG, OR2J2, KCNK13, FAM135B, PGPEP1L, SOX17, CCR2, CCDC30, MASP1, WLS, CLEC3A, NPSR1, SLC34A2, SLCO3A1, NDUFA12, OLFML3, FOXN3, WFS1, RBM24, FCAMR, NR1D2, GDF10, MYPN, DCSTAMP, UXS1, TMED3, ARHGAP10, SCN11A, KRT23, EGR4, GGTLC2, AUTS2, CFAP52, GRIK4, LEP, FARS2, TRIM21, DEFB1, TMEM178A, ALG14, OSBPL1A, PGBD5, EFCAB3, ATXN1, SLFN5, TMEM128, LNX1, PLEKHG7, INSIG1, KRTAP9-9, NXF2, FBXO21, PPFIBP2, DGKG, SEMG2, HTR3B, TBXAS1, EDN3, TBL1X, EGF, ZNF181, DRD2, ALDH3B2, TBC1D5, ADGRF4, CREG2, RPS24, HERC2, DENND2A, CCDC146, EEPD1, EAF1, FBP2, F11, SLC22A25, IMMP2L, SLC16A10, DMRTC1B, SPRR1A, WWOX, GRB10, CNOT11, COLEC12, ST20-MTHFS, FAM111B, PLA2G2A, GBP7, ABCG2, TRAPPC8, ARFGEF3, DPH3, DNAAF11, MSRB3, ERCC6L2, POU2AF1, TXN, BDNF, KCNH1, THBS1, OR1L8, KIAA1549, PATJ, KRTAP16-1, RPSA, STON1-GTF2A1L, SPATS1, SLA, ITK, AKAP13, NAV2, SELE, KRTAP21-3, CCN4, ELMO1, CAPN14, ABCG1, BAIAP2L1, RFTN1, LYPD6B, SLC17A4, KIAA0040, LAMA3, RINT1, RGSL1, TSLIG1, MX2, EPB41L4B, FREM3, TEX36, FBXW11, CPPED1, MPEG1, HIPK2, OTUD3, JHY, TRIB2, ACTL7A, BASP1, GFRA2, LAMA4, COLGALT2, EEF1E1, ROR1, CMKLR2, PRDM2, VANGL1, C1orf74, OR10H3, EPHX3, PLAC9, DLGAP2, PGAP4, MYRIP, MAN2A1, SLFN12, PARM1, TMCC3, CAPN13, PACRG, KCNK17, MED12L, NKX3-1, KLHDC7A, PSG11, UTRN, PENK, SBSPON, TCF19, RBMS1, HRH2, ABRACL, ASIC2, CMTM7, LRATD2, FAM241B, GABRP, GJB3, FAM78B, BPGM, DPYSL2, C1QL3, SLC17A8, UMOD, TAF1L, MXRA5, OR4D10, SAA4, C12orf75, CDYL2, CPA1, SYT17, CYP2A13, FGF1, FOXI3, MYT1L, RASGRF2, IL12A, TCP11X2, CXCL13, EVC, SLC35D4, GCNT7, MARVELD3, GCLM, ACTN2, IL20RA, SLC7A2, KLHL3, C4orf51, CEACAM3, OR5AK2, GCNT4, CDH6, KCNA2, FRMD1, SPACA5, KCNK12, SLC45A1, POLE4, PSEN2, GPRIN2, ROBO3, CFAP53, CEP112, TSPO2, GRAMD1B, UCHL1, ANKRD60, GREM1, GBX2, CASP2, CLDN14, CD44, SAMD13, C4orf36, DPT, OLIG3, CGNL1, SDR42E1, SYN2, POMGNT2, LRRC66, SLC35F3, NCAM1, SOX13, UBTD2, TNFSF15, GNRH1, NREP, MPP7, HOXA9, FLI1, LELP1, TMEM218, C8B, CABYR, NSUN7, WWP1, APCDD1, STOX2, EGFLAM, MYO1E, PDE10A, ADRA1B, SH3RF1, DGKI, OPTC, MYLK4, RIPOR2, HOXD4, TRIM2, TANC1, TBCEL, MAGI2, ATP13A4, CLSTN2, RGS2, LYST, RBFOX1, TYSND1
Column: pone.0173723.s006.xlsx-J_K562_control_K562_UNC0638-Gene_1
Caption: **S5 Table**  dLOCKs.This file contains ten tables labeled A–J.(XLSX)  Click here for additional data file

Genes (278): METTL24, ABHD5, SH3GL3, SCP2D1, TDRD6, CPVL, MSRA, FCGR3A, SRRM4, FOXD3, THUMPD3, ZNF596, ARF5, THRB, CYP4Z1, ACTR3B, GBP4, MAEL, DAAM2, ATP13A4, CYP2B6, ADAMTS17, OR11A1, PLEKHA6, RASSF4, GEM, CCDC185, JPH1, CLRN1, GLB1, SEC22C, ADAMTS15, TFAP2A, GJD4, UQCRFS1, TRIM24, UBE3A, STX2, DHCR7, OR4D11, TSPAN14, PDPN, PAXIP1, CUL2, GIMAP7, GTF2H4, PROX1, DOCK4, PBLD, IL38, KRTAP9-3, GLP2R, KIN, EHD3, TSPYL5, TMEM254, TEKTL1, ZNF302, ST8SIA2, PDZD2, CIMAP3, CEACAM5, DUSP22, RPL31, PLXNA4, SLC25A38, ART1, SULF2, IGFBP1, ZNF860, KRTAP21-2, CCL15, GMDS, COL4A1, SLC35D2, WFDC13, DPPA4, OR2J3, PLA2G2C, KRT31, LRIT2, LYPD1, SH3PXD2B, TCHHL1, SPINK2, G0S2, PTPN14, FGFBP2, NPTX2, ACSM5, ARHGEF10L, KCNE1, IL12B, LGALS16, COLQ, EVC2, CACNA1E, HELZ, CBR1, AXIN2, DOCK5, SMIM11, SLFN11, CNN3, FGFR1, FMOD, TLK2, FCMR, PI3, GZMA, ACMSD, SPMIP9, CCR3, CTXND1, PKNOX2, TMEM192, SLC2A9, B4GALT6, RXFP3, DLX1, CRH, RNASEL, BAALC, TRPM1, GSAP, PPFIBP2, DYDC1, AKAP12, STUM, PPIL2, RASGRF1, RNF186, CETN1, WDFY4, MROH2A, SYN2, SLC2A5, LY86, LRRC30, DAPL1, CEP41, SCNN1B, ZFAT, GPR143, MAP10, ABCC12, SYT6, SLC10A6, TRIM67, CFAP90, LAMC1, LYST, IL17F, PON3, MPL, IL1R2, SERPINA4, ZNF202, KCNJ6, ERVMER34-1, APOBEC2, LIFR, VNN1, SAA2, ELP1, KRT20, SCN5A, CD300LF, H2BW2, SNX24, KCNMA1, CLEC2L, KSR2, KCNIP1, ZNF621, CLEC19A, KDM7A, SLC13A4, ITIH6, SELP, GJB5, NMS, IRF6, FNDC1, CKAP4, NGF, THSD4, NXF2, TCP11X2, NHSL1, SLC25A24, ZNF182, SLC7A2, WWOX, KIF5C, TENM4, CRHBP, CXCR4, RHOU, LMX1A, FETUB, CCDC138, SLC7A13, WDR4, ATXN7L1, RTP1, FAM209A, GSTA1, SLC22A9, TTC13, ADCK2, EGFR, LHFPL3, C10orf67, AOAH, PRKAG2, CNKSR3, GJD2, SNTG2, TREML2, DAB1, ZMYND12, CHAF1B, LGI2, C9orf152, OCA2, NLRP10, ESR1, ZNF827, GALNT1, ROBO4, TMPRSS2, PALM2AKAP2, PANK3, SND1, ALDOB, TXNDC5, PRLR, KRABD3, HHLA1, KCND3, KIAA0319, KIAA0040, HSD17B2, SASH1, RNF32, SLFN13, SPRR4, CTNND1, SLC35B4, RORA, ZBTB8A, HOXD1, CARMIL1, LY9, FTO, SIX3, BRAF, SLC22A1, TDRD5, OR1N2, MYZAP, KIF6, ACYP2, COL13A1, GALNT17, TUBAL3, MTNR1A, FAM174B, L1TD1, USP28, GALNT2, CCDC190, OR52M1, ADH4, STMND1, RCN1, RPS6KA2
Column: pone.0173723.s006.xlsx-J_K562_control_K562_UNC0638-Gene_2
Caption: **S5 Table**  dLOCKs.This file contains ten tables labeled A–J.(XLSX)  Click here for additional data file

Genes (168): SLC15A4, TEX35, GSTA2, EXOC4, LOC728743, GPR157, HSD17B7, PLA2G5, PAX4, RAB12, ZBTB8B, GOLT1A, LPP, MRGPRX4, SCGB2B2, MAT1A, CDHR3, TTC12, NSUN2, PDGFRL, PDCL3, LRRC52, AKR1B15, IGSF21, OLFML1, DACT2, CFAP57, GPA33, SRGAP3, ZNF697, TLN2, ACSM2A, NDUFB2, MRPS33, CAPN9, NCAM1, CCDC3, S100Z, UNC5CL, ZNF503, ITPKB, POU5F1B, FBP1, PPCS, CDYL2, CPA4, OR10H1, KCNJ15, KLRG2, ADAMTS12, FCGR2C, NUP205, PLA2G7, KRT40, TMCO4, TYW1B, KRTAP17-1, KRTAP21-1, CALB2, OC90, EIPR1, GDNF, HSD11B1, ZNF630, DISC1, CDH26, GJB4, HEPACAM, PPP2R2C, RNASET2, CCNY, MOCS1, MACROH2A2, YPEL1, F13A1, KRTAP4-1, GZMK, SLC22A2, EIF3F, EPCIP, PSMG1, CAP2, TRIM60, EDAR, SEMA6A, GPR39, TLR5, POU5F1, PODXL, CRMP1, MUC22, MSH6, TRIM68, ART5, CAMK1G, RUNX1, SLIT3, HLA-A, LRRC18, PEX7, FGFBP1, TRIM71, IL10, SERPINA5, ATP9A, APBB2, MS4A6E, NUDT7, LYPD3, ERO1B, DHX15, CCK, DOP1B, ADAMTS16, UBD, SCN10A, PGLYRP3, NFYA, DEFA6, PALM2AKAP2, C21orf140, DLX2, KMT2C, CCL16, SPRR3, ZNF648, CLCN1, SEC31A, DMRTC1, LGALS14, THNSL2, HDHD5, PXDN, CERS3, CACNG1, CD300LD, SPINT4, CDHR1, TNR, SVOPL, RTF2, UNC45B, ANKRD28, SLC17A1, CEACAM4, ZNF212, CDH17, MX1, IL36A, RIMBP2, GPR31, CCR8, RSPH1, UGT3A2, ITGB6, ADCY2, ATG7, CDKAL1, ASTN1, WDR91, OR1N1, PHKB, OR4D6, TMEM130, HSPB8, CD244, SCN3B, XDH
Column: pone.0173723.s006.xlsx-J_K562_control_K562_UNC0638-Gene_3
Caption: **S5 Table**  dLOCKs.This file contains ten tables labeled A–J.(XLSX)  Click here for additional data file

Genes (102): SPACA5B, OR52I2, ANKRD30BL, GLT1D1, SYDE1, PDIA4, ZNF19, HLA-G, GNAZ, OR1J4, FCGR3B, RETREG1, TMPRSS3, KCNQ3, C1orf198, ZMYND11, PABPC1L2B, ITGA6, OR6X1, OR5A1, TMEM139, GALNT11, TMEM140, UBA2, UBE2QL1, OR2H2, BRINP2, CD300LB, PALM2AKAP2, GSTA3, KLKB1, HSD3B1, ATP6V0A4, TREML1, PLA2G2E, HMGB4, IRF4, UGT1A8, CCR5, HEPN1, CACNG4, MOBP, MUCL3, CYP2A7, REN, KRTAP9-1, TNS3, LRIT1, GIMAP1-GIMAP5, CHRNA10, DEFA4, SAR1A, VIPR1, MYCN, HOXA11, CEACAM7, CYTL1, C6orf52, KRT33A, MS4A14, RAB4A, SPRR1B, ATP6V0E2, IL36B, NRN1, OR10H5, TFAP2C, TMEM121B, CXCL12, MKLN1, CBR3, RBM28, TRIM61, SLC22A3, SLC45A2, ACSM2B, SCGN, SND1, SDR16C5, MKRN1, HRH1, CA6, CFAP144, CPA5, EPPIN, ADH1C, PSG9, WDR70, SCD5, SOD1, IL20, DYDC2, CCL18, RBM33, FBXO25, OR10A6, ACTL8, ITLN1, IL17A, UGT3A1, PIWIL1, CCDC116
Column: pone.0173723.s006.xlsx-J_K562_control_K562_UNC0638-Gene_4
Caption: **S5 Table**  dLOCKs.This file contains ten tables labeled A–J.(XLSX)  Click here for additional data file

Genes (64): KRTAP4-3, PIGR, SAA2-SAA4, IL36G, TDRP, IRX4, CDC20, CLC, RSPH14, CHI3L2, PBX1, KIRREL3, KRTAP11-1, KRT32, ACSM1, GPR15LG, MUC21, ETNK2, OLIG2, CEACAM6, SLC6A11, CYP4F8, CSMD2, SYT15, OR52I1, PLA2G2D, HSD3B2, CD177, ZC3HAV1L, IGF2R, ZNF23, UNC93A, ANXA11, TREM1, UGT1A9, DEFA1, H2BC1, PGLYRP4, PRKN, ADH1B, GIMAP8, HSD17B3, NDUFV3, ZNF398, MEP1A, EFR3A, AGXT2, XIRP1, CYREN, CD300C, CACNG5, SLAMF7, OR1J2, SHH, PKD1L1, HOXA10, FSCN3, CYP2A6, BRD4, MYO10, EPPIN-WFDC6, ATP6V1E1, GABBR1, LRRC61
Column: pone.0173723.s006.xlsx-J_K562_control_K562_UNC0638-Gene_5
Caption: **S5 Table**  dLOCKs.This file contains ten tables labeled A–J.(XLSX)  Click here for additional data file

Genes (48): PTPRM, RAB19, CYP2B6, GPR139, OLIG1, HAO2, ZNF425, ZNF280A, KRTAP4-2, AGPAT4, TIAM1, WTIP, OR1I1, ERICH1, OR10H2, OR2H1, CNOT4, FAM236A, UGT1A4, SFTA2, COPG2, LPA, DYRK1B, CCL4, OR9A2, CD300A, LMBR1, PHLPP2, TEX101, OR51E2, AOC1, OR1J1, TFF1, CAPSL, WFDC10B, CHIA, H2AC1, IRX2, IL24, KRT35, CDH4, ZC3HAV1, C1orf210, ADH1A, SPRR2G, HOXA7, NCKAP5, TREML4
Column: pone.0173723.s006.xlsx-J_K562_control_K562_UNC0638-Unnamed_24
Caption: **S5 Table**  dLOCKs.This file contains ten tables labeled A–J.(XLSX)  Click here for additional data file

Genes (29): KRTAP19-8, HOXD3, WFDC9, ELOVL1, TMEM176B, TFF2, SETD4, UGT1A5, HOXA6, KRT34, CCL23, CD300E, IGLL5, GP2, OR6V1, CMTR2, IRX1, C1orf94, ARHGAP28, ZNF280B, TREM2, LEUTX, ZNF786, DEFA1B, CASP14, KRTAP9-4, ZNF599, PLA2G2F, CYP2S1
Column: pone.0173723.s006.xlsx-J_K562_control_K562_UNC0638-Unnamed_27
Caption: **S5 Table**  dLOCKs.This file contains ten tables labeled A–J.(XLSX)  Click here for additional data file

Genes (21): CYP4F3, KRT37, PRAME, KRTAP9-2, GIMAP4, BCR, TAS2R40, TFF3, VWA5B1, TMEM209, HOXA5, SLC25A18, MAS1L, TMEM132C, TIE1, HACL2, WFDC8, KRTAP8-1, CHST4, UGT1A6, SIPA1L2
Column: pone.0173723.s006.xlsx-J_K562_control_K562_UNC0638-Unnamed_30
Caption: **S5 Table**  dLOCKs.This file contains ten tables labeled A–J.(XLSX)  Click here for additional data file

Genes (15): CBS, UGT1A7, WFDC10A, HOXA4, PSG8, MEST, ZSCAN20, PIP, CAMK2N1, ZNF777, SLC1A6, GIMAP5, YDJC, PCNX2, EBNA1BP2
Column: pone.0173723.s006.xlsx-J_K562_control_K562_UNC0638-Unnamed_33
Caption: **S5 Table**  dLOCKs.This file contains ten tables labeled A–J.(XLSX)  Click here for additional data file

Genes (12): SSMEM1, PDE9A, NOTCH3, KRT33B, UBXN10, PSG7, ZNF282, GSTK1, HOXA3, UGT1A1, WFDC2, GIMAP6
Column: pone.0173723.s006.xlsx-J_K562_control_K562_UNC0638-Unnamed_36
Caption: **S5 Table**  dLOCKs.This file contains ten tables labeled A–J.(XLSX)  Click here for additional data file

Genes (8): UGT1A3, SLC37A1, PSG6, ZNF775, HOXA2, ZYX, KRTAP29-1, ZNF746
Column: pone.0173723.s006.xlsx-J_K562_control_K562_UNC0638-Unnamed_39
Caption: **S5 Table**  dLOCKs.This file contains ten tables labeled A–J.(XLSX)  Click here for additional data file

Genes (7): CEACAM8, WFDC6, UMODL1, GIMAP1, UBE2L3, HOXA1, TAS2R39
Column: pone.0173723.s006.xlsx-J_K562_control_K562_UNC0638-Unnamed_42
Caption: **S5 Table**  dLOCKs.This file contains ten tables labeled A–J.(XLSX)  Click here for additional data file

Genes (135): EPS15, HOXD11, IGL, PBX1, ALK, IGH, CHIC2, SARNP, BCL11B, LPXN, NEBL, PSMD2, ABL1, LHX4, CSF1R, MYH11, NUP214, PCM1, MN1, FEN1, PML, TRPS1, FGFR1, PRKAR1A, SEPTIN9, CEP43, FOXO3, MECOM, BCR, FOXO4, MLF1, CIP2A, CBFB, RUNX1T1, HOXA9, MLLT3, EWSR1, AFDN, ETV6, SH3GL1, GAS7, NPM1, TRIM24, PRDM16, MLLT10, PHF21B, NUMA1, CDX2, DDX10, SETBP1, ELF4, FIP1L1, NCOA3, ELL, EP300, NSD3, RBM6, FUS, SMAP1, NIPBL, CBFA2T3, MYB, MBTD1, SET, RARA, GLIS2, ANKRD28, ZMYND11, SEPTIN6, AFF1, GATA1, PER1, LNP1, ZNF384, ZNF687, BAZ2A, RBM15, RPL22, MACROD1, KAT6A, CREBBP, TCF3, STAT5B, ERC1, NUP98, BCL11A, NTRK3, USP42, ERG, NSD1, CDK6, THADA, KAT6B, PRRX2, RUNX1, CBL, DAB2IP, MLLT11, NCOA2, TET1, JAK2, MLLT6, TOP1, RANBP2, LMBRD1, PLAAT5, SEPTIN5, ZBTB16, MNX1, TRD, MLLT1, YTHDF2, TRIP11, PSIP1, LASP1, TCL1A, PDGFRB, SH3D19, PHF23, RPN1, ARHGAP26, TAF15, KIAA1549L, ZFYVE19, ACSL6, PTPRR, TRB, FNBP1, BCOR, SORBS2, HOXD13, KDM5A, MRTFA, NKX2-5, CHD6
Column: pone.0173723.s004.xlsx-Sheet_1-Atlas_of_Genetics_and_Cytogenetics_in_Oncology_and_Haematology
Caption: **S3 Table**  List of genes undergoing chromosome translocations in AML.(XLSX)  Click here for additional data file

Genes (8): ETS1, CDH1, ZNF544, ERG, ZNF274, MECOM, NLRP11, TRIM28
Column: pone.0173723.s009.docx-0-Supplemental_S7_Table_PCR_primer_sequences_1
Caption: **S8 Table**  PCR primers.(DOCX)  Click here for additional data file

Paper: PMC5354391 (part 9 of 19)
